Gene lists read by software from the paper's tables and supplementary files (Rummagene). Names were converted to human gene symbols, whatever the organism studied; row order is not kept.

Genes (288): TUBA1C, U2AF2, QPCTL, MTCH1, LMBRD1, SLC7A1, YTHDF2, PGD, YTHDC1, TF, DNAJC13, ARF4, B3GAT3, MACROH2A1, CDC5L, CENPV, CLASP2, BCLAF1, PIGS, YIPF6, GBF1, ATP1A3, TUBB2B, TUBB4B, ATP6V0C, TUBA1B, PRPF8, RAB10, SLC38A10, H2AZ1, RBM39, PRKD3, LAPTM4B, USO1, SPPL2A, FXR2, MAN1B1, FSCN1, P2RX4, LMAN1, ARL8B, RAB12, VIL1, RAB9A, SNRPC, CHERP, LUC7L2, TMEM115, EFTUD2, SNW1, NAPG, NDUFAF4, SCARB1, TPP1, RBM17, SLC30A7, MMGT1, WBP11, MPV17, NQO1, AIFM2, ACOT13, MAN2A1, TOP2B, NUDT21, RDX, TRIM28, CYC1, PTBP1, SNRPB2, TMED4, ATG9A, SF3B2, THRAP3, SF3A3, CPVL, CD7, SF3B1, ARGLU1, HNRNPL, SRSF11, GGH, PRPF6, CLTC, B4GALT4, STX16, SCAMP1, THBS1, RER1, ACIN1, CHTOP, H2BC11, CPSF6, EIF4A1, CWC15, SRSF2, SLC38A3, SEC16A, SLC16A3, SLC38A2, LSR, AFP, SDF4, KRAS, HEXB, SLC39A6, TMEM167A, THOC3, TIMM13, SAFB, BUD31, H1-1, LAMP2, SLC35A2, NCEH1, SLTM, RBM15, PNN, SRSF1, YIPF5, H2AC21, PEG10, TSPAN6, FCGRT, DHX9, THOC2, CNIH4, SURF1, PI4K2A, TRA2B, BPNT2, AHCY, APOE, RNPS1, VTN, ACTBL2, IGF2R, CRNKL1, HNRNPA2B1, HNRNPUL1, SF3B3, PRKRA, ATRN, PRPF3, NDUFV3, CYB5R1, GBA1, SCARB2, YIPF2, RDH10, ELAVL1, SF3B5, GOSR1, NSF, MFAP1, STX6, YWHAZ, SON, WDFY1, GORASP2, CTSC, PHGDH, TMEM165, TFRC, PLRG1, SLC2A1, ZFPL1, RAB5B, LMBRD2, SEC23A, ALDOC, GAA, GLRX5, DDX23, LMNA, FXR1, GSTP1, DDX3X, EWSR1, PCBP2, GOLM2, CDC40, SNRNP200, ZC3H13, SRSF3, EZR, SNRPF, RPS27L, SNRNP70, ETHE1, TRIM71, A2M, LUC7L, SNRNP40, HNRNPR, TOP2A, H1-5, LRP6, STX7, DDX46, MTHFD2, CYCS, H2BC18, GOLM1, PRPF4, SMU1, PRPF38A, HNRNPAB, PRPF19, TM9SF3, MAOA, LUC7L3, ATP6AP1, ALDH1A1, GOLGA2, GAPDH, TUBB8, AP1G1, IGF2BP1, BANF1, SRRM1, SRP68, HIGD1A, TMEM14C, KIAA2013, ALG3, APP, PHF5A, ATP6V0A2, VAMP8, HSD17B2, ALYREF, M6PR, GPRC5C, SNRPD1, PLIN3, NAPA, LSM2, AQR, PRPF31, USP39, GLG1, KHSRP, OCLN, TMPO, ARHGEF2, DDX5, LAMTOR1, RUVBL2, TMEM50A, ACADSB, PSAP, SLC12A4, CFL1, SF1, MTMR1, TPD52L2, PARK7, GLB1, TIMM8B, SRSF9, U2SURP, SNRPA1, SRSF7, ASGR1, RALY, UPF1, VAMP3, H1-2, TMEM192, UCHL1, ASAH1, LAMA5, HNRNPK, MAPRE2, AMBP, PABPC1, CLRN3, CEACAM1, MT-ND1, SMNDC1, RAB14, SF3B4, LEMD2, TIMM8A, COL2A1, NEU1, TM9SF4
Column: 41467_2021_27511_MOESM4_ESM.xlsx-limma_NS4BA_enriched-Gene_Symbol
Caption: purified DMVs under native conditions and determined their molecular composition by proteomic profiling (Fig. **1**)  Supplementary Dataset 1

Genes (149): SRSF2, PRPF31, HNRNPK, H3C7, SCARB2, LEMD2, FXR1, H4C16, RDX, GLB1, GSTP1, SPPL2A, STX16, LAMP2, H3C13, SLC2A1, USP39, THOC2, STX6, VAMP3, MACROH2A1, CHTOP, SRSF1, MTCH1, THBS1, U2AF2, DDX5, ARF4, SNRNP70, CLTC, DDX23, SNW1, H2BC11, PARK7, SF3A3, YTHDF2, NAPA, DDX3X, HEXB, H3-3A, ALYREF, NUDT21, KHSRP, HNRNPA2B1, SEC16A, RAB9A, SRSF11, APOE, FXR2, YWHAZ, RAB14, CTSC, WBP11, PRPF19, IGF2BP1, SNRPC, TMEM165, TFRC, PTBP1, STX7, MAN2A1, TRIM28, NSF, CENPV, APP, CPSF6, RAB10, ELAVL1, NECTIN2, SRSF3, YIPF5, H2BC18, PSAP, GGH, SRRM1, RAB12, ALDOC, PABPC1, TMED4, TRIM71, LAPTM4B, H1-5, ATG9A, TICAM2, SF1, IGF2R, DHX9, PI4K2A, RBM39, LAMTOR1, CRNKL1, THRAP3, BANF1, UPF1, MAN1B1, CEACAM1, DNAJC13, SNRPF, CLASP2, USO1, TPP1, PRPF6, HNRNPL, PRKRA, TMEM115, RUVBL2, LUC7L3, LUC7L2, ASAH1, YBX3, GOLGA2, THOC3, SRSF7, AMBP, RAB5B, GORASP2, LMAN1, GBA1, SRSF9, SEC23A, SF3B1, RNPS1, ATP6V0C, SNRNP200, RBM14-RBM4, SCAMP1, TUBB4B, LMNA, GAA, GOSR1, GAPDH, EZR, RPS27L, YTHDC1, PRPF8, EIF4A1, SNRPD1, VAMP8, AIFM2, CNIH4, H1-2, HNRNPR, ALDH1A1, CDC40, PRPF3, AP1G1, GBF1, H1-1, LUC7L
Column: 41467_2021_27511_MOESM4_ESM.xlsx-ClueGO_NS4BA-ENSEMBL_GENE_ID
Caption: purified DMVs under native conditions and determined their molecular composition by proteomic profiling (Fig. **1**)  Supplementary Dataset 1

Genes (150): YWHAZ, SNRPD1, HEXB, DDX5, RBM39, SF3A3, HNRNPR, GBA1, PRPF8, LUC7L3, DNAJC13, CTSC, ATP6V0C, PI4K2A, H4C16, SEC16A, BANF1, HNRNPK, SNRPF, GGH, SRRM1, ALDOC, CRNKL1, PABPC1, STX16, IGF2BP1, NECTIN2, TUBB4B, CNIH4, MTCH1, GORASP2, SRSF7, FXR1, ALDH1A1, LUC7L2, RNPS1, SNRNP200, H3-3A, PSAP, DDX23, PARK7, RPS27L, TRIM28, LMNA, RDX, RUVBL2, H2BC11, NSF, CHTOP, THBS1, HNRNPL, PRKRA, DHX9, U2AF2, USP39, NEU1, H1-5, AIFM2, SF3B1, GBF1, SRSF1, HNRNPA2B1, USO1, H3C7, SRSF9, TMED4, APP, GOSR1, RAB5B, SRSF11, UPF1, SEC23A, DDX3X, H2BC18, RAB12, YIPF5, EIF4A1, PRPF19, SCAMP1, RBM14-RBM4, PRPF31, SPPL2A, SRSF2, SNRNP70, YBX3, CLTC, CDC40, MAN1B1, LAPTM4B, VAMP3, GLB1, GSTP1, MACROH2A1, THRAP3, AP1G1, CENPV, LAMTOR1, LMAN1, RAB14, LUC7L, RAB9A, H1-2, SLC2A1, THOC2, CLASP2, WBP11, NAPA, H1-1, CPSF6, FXR2, PRPF6, ALYREF, AMBP, ARF4, STX7, ATG9A, VAMP8, SCARB2, EZR, SNW1, TFRC, RAB10, GAA, IGF2R, PRPF3, APOE, ELAVL1, NUDT21, GOLGA2, TRIM71, YTHDC1, LEMD2, TMEM115, CEACAM1, THOC3, PTBP1, GAPDH, TPP1, TMEM165, STX6, YTHDF2, MAN2A1, SNRPC, SF1, SRSF3, TICAM2, H3C13, LAMP2, ASAH1, KHSRP
Column: 41467_2021_27511_MOESM4_ESM.xlsx-ClueGO_NS4BA-GOID; 41467_2021_27511_MOESM4_ESM.xlsx-ClueGO_NS4BA-GOTerm
Caption: purified DMVs under native conditions and determined their molecular composition by proteomic profiling (Fig. **1**)  Supplementary Dataset 1

Paper: PMC8671429 (part 4 of 4)
